Source: Rummagene, which extracts columns of genes from supplementary tables. Genes are given as human symbols even where the study used another organism, and not in the table's order.

Genes (482): MMP13, TNFAIP6, DOK5, COL10A1, FGF14, COL13A1, PCDH7, STAB2, ZNF365, CASQ2, LRRN4CL, SYNDIG1, IGF2, ITGA11, HEPH, CPXM1, TAGLN, HECW1, PDZRN4, COL8A1, GPR176, FGF2, PCDHGA12, WSCD2, FAT3, CCN1, JAKMIP2, FNDC1, MMP11, PLN, ADAMTS4, GATA5, HTRA3, LRRC17, SEMA5A, COL1A1, FCGR3B, CYS1, RELN, ARHGAP31, AXL, AOX1, IGSF21, LAMA4, COL3A1, ANTXR1, TMEM130, CYP26A1, CD300E, INSYN2B, DAB2, FCGBP, COMP, PTGIR, EDNRA, MMP16, ZNF366, NCAM2, VIM, PLXNA4, MRGPRF, COL8A2, FHOD3, PLAC9, SFRP4, NAP1L3, PKNOX2, OLFML1, BICC1, MMP2, CYTL1, ZNF423, NEGR1, AOC3, RAI2, PRND, REM1, ANK2, LOX, ITGB8, ADAMTS15, MAMDC2, HMCN1, DLG2, LMOD1, GCSAML, PTX3, MGP, EGR3, CAMK1G, ISLR2, SMOC2, GPC6, BCAT1, TLL1, IBSP, ITGA9, TGFB3, FSTL1, GREM1, CSMD2, RBMS3, CCDC8, TNFSF4, RASGRF2, ZNF521, MYOCD, FMOD, NLRP12, TBX5, PNMA8A, RGS22, WT1, COL6A2, PABPC5, FREM1, SFRP2, CORIN, CHSY3, KIAA1755, ADAMTS5, CDH2, GHR, CCDC80, C5orf46, KCNN3, A2M, MEOX2, APCDD1L, FBLN1, SYNPO2, HS3ST2, CCN5, BCHE, SUGCT, PODN, SEMA7A, FBN1, NXPH3, FBLN2, ATP10A, ROR2, SGIP1, PI15, SEMA3A, CDH13, WNT7A, FRMD6, HSPB2, PCOLCE, NID2, WNT2, ADAM33, CNN1, RGS4, TM4SF18, ACTG2, RANBP3L, MCHR1, CEMIP, KRT14, ZNF469, FEZ1, MYLK, TMEM200A, POSTN, SGCA, COL6A1, PEAK3, NETO1, GSTM5, LRRC4C, SULF1, PRKG1, CNRIP1, CCN2, CPZ, ANOS1, SPARC, ARSI, LRP1, KCNQ5, CLXN, ABCA8, C1S, F5, SEMA3D, COL12A1, CILP2, HRH2, RFLNA, ARHGAP28, SNAI2, ZEB1, FAM180A, BEND6, LAYN, SPP1, PGR, SPSB4, TNFRSF11B, HMGA2, THY1, PLA2G5, PDGFRB, ZNF385D, GAS6, C1R, EDIL3, KLHL4, PTH1R, ANGPTL2, LDLRAD4, IGFL2, CCBE1, COL5A2, ROR1, COL15A1, TIMP2, FHL1, IGDCC4, CMKLR2, PDLIM3, OMD, GXYLT2, ENOX1, CACNG4, ITGBL1, DDR2, ADAMTSL1, NTRK3, CBLN4, NPR3, LUM, TSPAN2, PDE1B, XYLT1, COL5A3, ARHGAP20, FGF7, GPR85, ADAMTS16, NALCN, MN1, GFPT2, HSPB7, SPOCK1, DACT3, HTR2A, FAM13C, COL1A2, SULF2, SCT, KERA, PIEZO2, ST6GALNAC5, EPYC, MUC16, COX7A1, TP63, ANGPT1, ROBO2, CLEC4G, MFAP5, GAS1, TIMP3, SCARF2, TCEAL7, LRFN5, FIBIN, GLT8D2, MMP1, UNC5C, STON1, CD93, CHRNA1, SLIT3, COL11A1, KCNA5, IGF1, MAGEL2, VGLL3, CYP1B1, FILIP1L, PALM2AKAP2, HGF, FOXF2, TWIST1, ADAM12, SLIT2, NKD2, SIGLEC12, TM6SF2, HR, MMRN1, NOX4, FMO3, MXRA5, TBX4, INMT, ECM2, THBS1, SERPING1, CDH11, COL16A1, SPON1, BHLHE22, IRAG1, TSHZ3, MEIS3, GPR88, NUDT10, FGD5, ALDH1A3, TENM4, GLI1, HS3ST3A1, PRICKLE1, GRP, ALPK2, EPHA3, ALDH1A2, STAB1, TMEM26, DKK3, SHISA3, FBXL7, SVEP1, C1QTNF7, JPH2, PREX2, COL14A1, ISLR, SSC5D, HTR2B, LOXL1, PPBP, MYH11, AEBP1, PRR5L, MATN3, CTSK, PTGER2, CPXM2, PDE1A, LAMA2, MSRB3, CALHM5, MEDAG, LAMP5, ECRG4, PRRX1, UBE2QL1, ACTA2, RHOJ, SLC1A7, FN1, VAT1L, MFAP2, KIRREL1, PODNL1, ASPN, CLSTN2, RYR2, PDZRN3, PLPPR4, XIRP1, CCL2, SPARCL1, SSPN, ITIH3, SLC16A2, GJD3, MDGA1, DIO2, RUNX1T1, C1QTNF1, TNN, SLC18A2, PTGIS, CCN4, PLAU, MME, CACNA2D1, MXRA8, SERPINE1, MSC, CACNA1C, PLPP4, COL6A3, DACT1, PCDHGA9, BGN, XPNPEP2, SCUBE3, ISM1, CDH23, DKK2, IQSEC3, INHBA, PEG3, COL5A1, SV2B, ADGRA2, PDGFRA, GJA5, HTRA1, LRRN4, FAT4, LSAMP, CD200, FAM131B, GALNT15, NEXN, BNC2, TMEM47, ABCA9, HAS2, SGCD, SHANK1, NAV3, CALD1, ZFPM2, THBS2, FGF1, EPB41L2, UNC5B, CSDC2, KCTD12, PRELP, MOXD1, FLNC, CST1, PMP22, PDPN, PLPP7, NBL1, ITGA8, TMEM119, BOC, APLNR, MRC2, PTPRD, FLRT2, NPTX2, ELN, SERPINF1, VCAN, FAP, ITGB3, PPFIA2, ADAMTS2, PCDHGB7, CRISPLD2, HEG1, ADAMTS12, ITIH5, RECK, SRPX, CPEB1, LY6H, RARRES2, GDF5, EMILIN1, GALNT17, NRK, ALDH1L2, PRDM6, LTBP2, TCF4, TGFBI, CTHRC1, LRRC15, TSHZ2, PCSK5, ST6GAL2, NTM, ACAN, OLFML2B, GPR87, CDO1, PAMR1
Column: peerj-08-9530-s001.xlsx-Sheet1-Stromal-down
Caption: and found that 884 genes were downregulated and 55 genes were upregulated (Fig. 2A, **Table S1**)  List of DEGs in the immune score group and the stromal score group  Click here for additional data file

Genes (353): SLC31A2, HLA-B, TMEM156, RAB33A, CLEC2B, ETV7, PLAAT4, DDO, EMILIN2, CD101, MYO1F, PSMB9, OSM, MTCL3, AREG, PLA2G4C, NIBAN3, NCR3, GLIPR2, SCGB3A1, GZMH, RRAD, RBP5, CD72, ZAP70, SERPINB9, CIITA, PVRIG, TARP, RAC2, CTSW, ASB2, IFFO1, IFI44L, TRIM22, GPR132, CARD9, TAP1, BIRC3, TPSD1, SOWAHD, TNIP3, GZMA, ZNF804A, DNAH9, KLRK1, RASAL3, HCLS1, KLRC2, C19orf38, CD38, KIR2DL4, ZNF80, SKAP1, STAT4, CD68, ACP5, CXCR4, PRKCQ, PARVG, SP140, XCL2, LRRN3, CCL4L2, ADRB2, CYP27A1, GIMAP2, CCDC141, COTL1, SCML4, IL33R, SFTPA2, BCL11B, FGD3, TM6SF1, CYP4F22, IFI30, CSTA, PLA2G7, LPXN, SLC6A20, ERAP2, ITM2A, LGALS2, GPBAR1, GIMAP5, ABI3, EBI3, PATL2, EXOC3L4, PVALB, PIGR, ERICH3, LAG3, IL4I1, ITGB7, TNFRSF1B, SLC24A4, SHISAL2A, CD244, RGL4, KLHDC7B, MMP28, HLA-G, TNFRSF13C, KLRG1, PLAC8, TMIGD2, KLRC4, AGAP2, MEFV, CCL4, SLC28A3, RUNX3, CCNA1, TNFSF14, CD74, GBP1, ZNF683, DOK3, HLA-DMA, TREML2, LRRK2, GZMM, CASP5, VAV1, FGR, CHI3L1, TNFAIP3, EPSTI1, NCF4, KMO, CD1D, SERPINA9, CD163L1, RHOH, CCL5, FCRL6, CCL3L1, GPR171, CD40, ANKRD22, KCNAB2, LTB, CLIC5, IRF1, CXCR3, NCR1, CARD16, PKHD1L1, SLC15A3, CASP1, SRGN, MCOLN2, OASL, STAC3, NRROS, PLA1A, IFNG, GPM6A, DUSP2, PTPRCAP, GPR18, CST7, RUFY4, PLEKHO2, CD3D, TBX21, C1orf54, SAMD9L, ADTRP, TSPAN32, IL18R1, SLC12A3, IL1A, ARHGAP25, KLRD1, KLRC3, HVCN1, MMP25, MAP4K1, FAS, ZBTB32, RASGRF1, GPR82, NTRK2, APOBEC3D, CTSS, IL2RG, GFI1, S100A8, RGS9, RASSF4, LAT, VNN2, SFTPA1, DPF3, APOBEC3H, CSF2, BTN3A3, CFP, CARMIL2, IL32, LILRB3, SAA4, JAK3, TMC8, SLFN12L, TNNI2, HLA-DOB, CD300A, FHAD1, CD6, APOL4, FCRL4, TPK1, FABP3, DNASE1L3, INPP5D, PDE6G, IL33, PTCRA, CLEC9A, GMFG, PARP15, TNF, CAMK4, ITPRIPL1, PRF1, CLDN18, VPREB3, NLRC3, CD70, GAB3, B2M, GABRP, TNFSF12-TNFSF13, NKG7, GNLY, APOBEC3A, GZMB, CR2, POU3F1, MILR1, UBD, GPR55, ABCB1, LY75, EREG, CD96, ARHGAP9, UBASH3A, PIK3CD, SLA2, HLA-F, NPL, CIMIP1, PDCD1, IL2RB, PREX1, ART4, CLEC6A, APOBEC3G, ITGAX, GATA3, ZBED2, CLC, TNFAIP8, SYNE3, ITGAD, CCL3, IL18RAP, APOC1, HTRA4, CHI3L2, NLRC5, KLRC1, CD247, EMP3, LILRA3, LCK, CCRL2, RP1, GP1BA, SLC25A53, TRAF1, TEKT1, VNN1, AP1S2, APOL3, SLC6A12, SLC8A1, FLT3LG, TTC24, IL7, CDA, HAMP, GNGT2, MS4A14, NTNG1, SNX10, KCNJ10, GHRL, TREML1, FFAR4, JAKMIP1, MYO1G, IDO1, CD8B, RIPOR2, GPA33, SPOCK2, IL9R, SH2D1B, IL15, CD8A, HCST, TLR1, TLR2, S1PR4, GIMAP7, RTP5, TMEM229B, APBB1IP, CD7, GRAP2, AICDA, KEL, DAPP1, DPYD, C11orf21, SELP, RAB37, DNASE2B, FAM78A, FASLG, CORO1A, ZC3H12D, APOBR, STX11, APOE, LPAR5, CXCR6, SOCS1, GBP2, SUSD3, RETN, GPR25, ASGR2, SFTPD, ADA2, GBP4, TBC1D10C
Column: peerj-08-9530-s001.xlsx-Sheet1-Immune-down

Genes (494): TIMD4, CD180, TNFRSF13B, RTN1, SIGLEC9, COLEC12, C5AR1, GPR34, LTA, CD86, SFTPC, IL22RA2, RCSD1, PNOC, IRF8, SYNE3, CD4, RARRES1, PTAFR, C3AR1, LAX1, P2RY12, PRAM1, CD1C, CD5, PIK3AP1, TNFSF8, DPEP2, NLRP3, HLA-DQB1, ADH1B, CCR5, FLI1, KCNMA1, DHRS9, MAFB, HAVCR2, CTLA4, CSF2RA, FAM216B, LRRC25, DNAJC5B, BIN2, STAP1, TPSB2, IKZF1, CTSG, GNG2, ZBP1, CCL22, FCGR3A, CH25H, ATP8B4, KCNJ5, GIMAP8, DCN, RNASE6, TMEM273, ARHGEF6, MT1M, CSF1R, HLA-DRB1, ICOS, SPI1, KRT5, CD80, FPR3, L1CAM, CYSLTR2, LILRA5, RASGRP2, SAA1, MS4A4A, CCR2, PLD4, SAMHD1, CD1A, TYROBP, PRG4, CRTAM, CD79B, ZEB2, HS3ST3B1, RASSF2, CD37, GIMAP1, HLA-DQB2, PTGDR, CYSLTR1, WIPF1, SIGLEC8, IL21R, CLEC10A, CD79A, P2RY8, CD40LG, SIGLEC7, ANXA8L1, DPT, MEI1, SAA2, BHLHE41, PYHIN1, KCNMB1, PPP1R16B, FXYD1, CASS4, SLC1A3, TMEM236, CLMP, CCL13, CCR1, MS4A1, SAMSN1, ABI3BP, P2RX1, LILRA4, GPR183, LTF, PDCD1LG2, NCF2, CD19, SLC2A5, FCRL3, CRYBB1, NCKAP1L, SIGLEC1, DCSTAMP, CCL8, SIT1, CEACAM21, CYRIA, SLAMF1, IL5RA, F13A1, CCL21, MATK, PTPRO, TNC, CD27, SIGLEC10, FYB1, ROS1, CD53, FDCSP, SIGLEC6, HTR7, PTPN22, TIFAB, HPGDS, IL13RA2, TNFRSF17, CPNE5, GPR68, SCGB1A1, PTGFR, NFAM1, LILRB1, BTK, TLR7, ITGAM, FCN1, LST1, ANXA8, HLA-DOA, IL10RA, CYBB, OLR1, PAX5, LILRB4, CLEC4A, GAPT, CTSE, DCANP1, TESPA1, BCL2A1, LY86, CCL17, FCRL5, STAC, TNFSF13B, IL10, C1QC, HK3, LILRA1, P2RY13, C7, GZMK, FCGR1A, NELL2, LAPTM5, DOCK2, RUBCNL, FCER1G, CD14, SLC9A9, ADGRE1, CD3G, AOAH, DMBT1, GPR141, SCN2B, SLAMF7, GGTA1, CXCL10, ITGA4, GIMAP4, RNASE2, SIGLEC11, TCF21, POU2AF1, VCAM1, TLR8, FUT7, LILRB2, SIRPA, CD1B, TPSAB1, ANKRD44, FPR1, TXLNB, COL6A5, SIRPB2, IL2RA, SLC2A9, CD48, SLCO2B1, CXCL9, GPR84, ACSM5, CNR2, ADORA3, FABP4, TLR4, MPEG1, MAP1LC3C, AIF1, PPP2R2B, CXCL14, ADAMTS8, FCGR2B, FCER2, TRAF3IP3, MMP12, ADGRF1, HLA-DRB5, TIPE2, CYTH4, PILRA, PIK3R6, VSIG4, TAGAP, SELPLG, KLRB1, KLHL6, CPED1, PLA2G2D, SIGLEC14, SCIMP, PTGER4, SCN7A, TRAT1, FCMR, CD3E, TNFRSF8, CXCL12, IL12RB1, CD300C, P2RY14, GPNMB, GAS7, CCL14, IL16, MRC1, LILRB5, TASL, NFATC2, GBP6, CCR6, SLAMF8, CD52, HDC, ZNF831, SLC37A2, POU2F2, NUGGC, CALHM6, SASH3, ANGPTL1, SH2D1A, OSCAR, SLAMF6, TNFRSF9, FLT3, EPHB6, CR1, IKZF3, FCGR2A, ACKR1, CXCL6, PI16, FMO2, WNT10A, CCL11, C1orf162, RGS1, PLA2G2A, FCER1A, PRKCB, LCP1, ITGB2, PIK3CG, TRPV2, NCF1, SPIB, CIBAR2, MFAP4, OGN, MNDA, CCL23, RGS13, CADM3, SIGLEC5, CLEC4E, PLEK, HLA-DPA1, C1QB, EVI2B, GLIPR1, APOC2, BLK, LSP1, SELL, AIM2, ADAM19, PTPN7, CD209, SLC7A7, GPR65, MEOX1, FCRLA, SIRPB1, HHIP, GFRA1, CLEC12A, TMEM52B, CYTIP, PLXNC1, FOLR2, ATP6V0D2, CCL18, PTGS1, IVL, EOMES, CCDC170, CCR8, GPR174, LYZ, ARHGAP30, CD33, CCR7, THEMIS, FCRL2, MS4A7, RHEX, P2RY10, GYPC, CHIT1, FCGR2C, DOCK10, IRAG2, CCL19, JAML, RGS18, MARCO, PTGDS, ARHGAP15, GAL3ST4, CXCL11, MS4A2, IL1B, TMEM255A, RSPO1, MS4A6A, TCL1A, CLEC17A, CD226, HLA-DPB1, FMO1, LILRA6, FCRL1, WDFY4, MSR1, MCEMP1, KCNK13, COL6A6, SNX20, CXCL13, KBTBD8, SIRPG, LAT2, CD22, DOCK11, LAIR1, GFRA2, CMKLR1, AMPD1, LY9, CD84, PIK3R5, DES, CD1E, C1QA, ADAMDEC1, CST6, LCP2, HHLA2, CPVL, FGL2, CD163, ABCD2, RASGRP4, CSF2RB, CD300LF, TLR10, P2RX7, DTHD1, HCK, C16orf54, CX3CR1, CD28, S100B, IGSF6, CD69, CILP, JCHAIN, CD274, MMP9, PLXDC2, ST8SIA1, TDO2, IRF4, MYBPC2, KCNE1, GBP5, HLA-DRA, EGR2, MMP3, CLEC7A, SLA, PSTPIP1, HAPLN3, TMEM150B, HLA-DQA1, SAMD3, TIGIT, SPN, GIMAP6, CCR4, KCNA3, ABCA6, FOXP3, CLEC5A, CEACAM4, NLRC4, ITGAL, MMP7, CD2, ALOX5AP, ADGRG5, HSD11B1, PTPRC, AQP9, TFEC, SUCNR1, FGD2, CHRDL1, FPR2, HLA-DMB, DOK2, ITK, CLEC4D, CPA3, TREM2, HLA-DQA2, IL7R, BTLA, CD200R1, EVI2A, ALOX5, DOCK8, FERMT3, CXCR5, ACAP1
Column: peerj-08-9530-s001.xlsx-Sheet1-Immune-down_Stromal-down

Genes (10): DDC, HGD, CYP4F3, BPIFA2, AKR1C1, CYP4F11, CKMT1B, AKR1B10, AMBP, CKMT1A
Column: peerj-08-9530-s001.xlsx-Sheet1-Immune-up

Genes (33): MAGEA3, TMEM59L, CASKIN1, CRLF1, MSMB, PITX2, SLC14A2, FGG, MAGEA1, MAGEA12, CABYR, MAGEA2, AKR7A3, CALCA, TFF1, PRAME, HOXC13, MAGEA6, LGSN, BPIFB2, SLC44A5, CPS1, KIF1A, WNK2, MYCN, PODXL2, SLC16A14, RCOR2, BARX1, BPIFA1, ENO3, COL25A1, B4GALNT4
Column: peerj-08-9530-s001.xlsx-Sheet1-Stromal-up

Genes (16): INSL4, S100P, FGB, NPW, NR0B1, GLTPD2, INHA, FGL1, CPLX2, PAH, ETNPPL, AKR1C2, FXYD4, GPX2, WDR72, FGA
Column: peerj-08-9530-s001.xlsx-Sheet1-Immune-up_Stromal-up

Genes (274): SCN7A, TAGAP, DCSTAMP, DPEP2, CD37, TIPE2, LILRA4, PPP2R2B, TIFAB, CYSLTR1, RHEX, GPR65, HLA-DQB2, ST8SIA1, DMBT1, CD48, CD1B, TLR7, TREM2, CD27, HLA-DRB5, DOCK8, IKZF3, HPGDS, CD1A, CD28, TMEM273, SAMD3, FAM216B, NCKAP1L, ROS1, SPIB, IKZF1, MPEG1, DCANP1, ARHGAP30, EVI2B, PLD4, PIK3CG, CR1, HLA-DQB1, CIBAR2, IGSF6, CYRIA, DNAJC5B, TCL1A, CTSG, P2RX1, HDC, SIGLEC6, ITGAL, TRAT1, GZMK, CEACAM21, P2RY13, ATP8B4, FGA, CX3CR1, S100P, TLR10, CCL13, P2RY14, SH2D1A, CD79B, CLEC17A, OGN, FCMR, CD3E, HLA-DQA1, C7, CD1C, SCIMP, MEI1, MCEMP1, GGTA1, CYTH4, CD226, IL16, LAX1, P2RY10, CD33, HLA-DPB1, CLEC12A, PTPRC, CYSLTR2, CCL19, ACKR1, HLA-DPA1, GIMAP1, IRF4, CD40LG, KLHL6, IL10RA, SCN2B, HLA-DQA2, CYTIP, JAML, CLEC7A, CD5, FCN1, RTN1, PTGDR, IL21R, PPP1R16B, RCSD1, RASGRP2, TASL, CCR7, KCNA3, INSL4, STAP1, CD300LF, CPA3, ZNF831, PSTPIP1, SLA, DCN, ICOS, FCRL2, TRAF3IP3, SLAMF1, SASH3, SNX20, SFTPC, ALOX5AP, ACAP1, CD84, COL6A5, HLA-DRA, CD80, ACSM5, CD53, TNFSF8, PNOC, CCL17, INHA, TCF21, TPSB2, DOCK2, ARHGEF6, FMO2, GIMAP6, CSF2RB, C16orf54, FOLR2, CD4, P2RY8, CTLA4, P2RX7, EGR2, WDFY4, CD1E, PTPN7, CXCR5, BLK, CLMP, PYHIN1, TXLNB, CPNE5, RSPO1, RASGRP4, MAP1LC3C, TPSAB1, LILRB1, ADH1B, PTGDS, JCHAIN, CPLX2, CHIT1, MRC1, PRKCB, THEMIS, POU2AF1, ABCD2, LY9, CCL14, BTK, SCGB1A1, RUBCNL, EOMES, HLA-DRB1, TESPA1, GAPT, SIGLEC8, CH25H, LTA, CADM3, FCRL1, SPN, MNDA, ADGRG5, CD3G, CNR2, IRF8, NR0B1, FUT7, LCP1, FCRLA, FDCSP, APOC2, CASS4, CD22, SIT1, HLA-DOA, AMPD1, TNFRSF17, ITGA4, MS4A2, P2RY12, LY86, SLAMF6, FCRL5, FCER2, GFRA1, EVI2A, HLA-DMB, ABCA6, CD52, CLEC4A, BTLA, IL7R, ABI3BP, IRAG2, CD69, LILRA1, NLRP3, GPR174, ARHGAP15, S100B, MS4A7, CPED1, MFAP4, FCRL3, CCR6, TMEM236, CCR4, NUGGC, SIGLEC11, FXYD1, ADAMTS8, LST1, MS4A1, BIN2, PLA2G2D, KBTBD8, ITK, CRTAM, CLEC10A, PAX5, IL5RA, DOK2, NELL2, CCR2, CD19, FCER1A, FLT3, CD200R1, CD79A, COL6A6, FGD2, KCNMA1, RASSF2, PLEK, CD2, TNFRSF13B, CHRDL1, RGS13, GIMAP8, LSP1, KLRB1, IL12RB1, NLRC4, ANKRD44, PRAM1
Column: peerj-08-9530-s002.xlsx-Sheet1-Terms
Caption: DEGs associated with overall survival, we performed a univariate Cox regression analysis. The results (**Table S2**)  286 survival-related genes were analyzed by univariate Cox regression  Click here for additional data file

Paper: PMC7382940
